Paper: PMC8918142
Gene lists read by software from the paper's tables and supplementary files (Rummagene). Names were converted to human gene symbols, whatever the organism studied; row order is not kept.

Column: peerj-10-13098-s001.docx-1-gene
Caption: The simulation results are summarized in Figs. 1–6 and **Figs. S1**  Supplemental Figures and Tables  Click here for additional data file
Genes (9): ABCB1, BATF, MAST4, MXD4, PITPNB, PITPNM3, SEC11A, SERINC3, ZNF266

Column: peerj-10-13098-s001.docx-3-gene
Caption: The simulation results are summarized in Figs. 1–6 and **Figs. S1**  Supplemental Figures and Tables  Click here for additional data file
Genes (15): ADH1B, C1QTNF6, CDCP1, CNIH1, EPB41L5, EPS8L3, INPP5J, KRT16, MS4A1, MYLIP, PEBP1, PLEC, RCBTB2, SELENBP1, SFTPB

Column: peerj-10-13098-s001.docx-5-gene
Caption: The simulation results are summarized in Figs. 1–6 and **Figs. S1**  Supplemental Figures and Tables  Click here for additional data file
Genes (10): EDA2R, JRKL, PCMT1, QPRT, ROPN1L, SKP1, SPINK8, TANK, YBEY, ZNF674
